Paper: PMC12436115
Source: Rummagene, which extracts columns of genes from supplementary tables. Genes are given as human symbols even where the study used another organism, and not in the table's order.

Column: Table1.docx-8-Gene_Name
Genes (7): MCL1 MYCL NKX2-1 PARP10 RECQL4 RSPO1 WTIP

Column: Table1.docx-9-Gene_Name
Genes (5): APC ARRDC1 NEGR1 NRARP PRKG1
